Source: Rummagene, which extracts columns of genes from supplementary tables. Genes are given as human symbols even where the study used another organism, and not in the table's order.

Genes (29): SLC7A6OS, NRN1L, CENPT, DPEP3, NFATC3, CDH1, PSKH1, DUS2, THAP11, SLC12A4, HAS3, DPEP2, CHTF8, EDC4, VPS4A, SMPD3, PSMB10, DDX28, PLA2G15, SNTB2, PRMT7, SLC7A6, ESRP2, TANGO6, NUTF2, CTRL, ZFP90, UTP4, LCAT
Column: 41467_2022_28861_MOESM3_ESM.xlsx-Supplementary_Data_1-Unnamed_1
Caption: To explore whether rs736**1**  Supplementary Data 1

Paper: PMC8907293
